Gene lists read by software from the paper's tables and supplementary files (Rummagene). Names were converted to human gene symbols, whatever the organism studied; row order is not kept.

Genes (10): ARHGEF17, CCDC78, LBX2, LUZP1, MC1R, PLA2G4B, RARS1, RGS3, STXBP4, WFDC10B
Column: fonc-12-898117.nxml--Gene
Caption: rs477830, RARS rs244903, STXBP4 rs1156287, and C6orf201 rs619483 and one insertion (ARHGEF17 rs113363731) ( **Table 4**)  Detailed information of metastasis driver/resister mutationsWFDC10BLBX2CCDC78LUZP1ARHGEF17RARSMC1RRGS3STXBP4C6orf201PLA2G4B

Paper: PMC9252167
